Gene lists read by software from the paper's tables and supplementary files (Rummagene). Names were converted to human gene symbols, whatever the organism studied; row order is not kept.

Genes (260): ABCC10 ABHD17C ABHD5 ABI2 ACOT7 ACSL1 ACSL3 ACTRT3 ADAM11 ADM2 AGFG1 AGPS AKR1B10 ALDH1L2 ANAPC4 ANKRD11 ANKRD13B AP3M2 AP4B1 APP ARHGAP39 ATE1 ATP1B1 B3GAT3 B4GALT2 BAG1 BHLHA15 BHMT BZW1 C12orf43 C21orf91 C2CD5 C2orf72 CA5B CARS1 CCDC125 CCDC127 CCDC146 CCDC22 CCDC24 CCSER2 CDK6 CEP192 CES3 CHKA CKAP2 CLDN23 COPRS CPM CUX2 DAB2IP DDB2 DDC DDX11 DIDO1 DNAJC10 DPP8 DROSHA DSG2 DTNBP1 DYRK2 ECHDC2 EEF1D EMP2 ETFB EXOSC10 F11 F5 FAM3C FAS FBF1 FBXW7 FEM1B FHIP1B FIRRM FOXP4 FOXQ1 GCC2 GCH1 GLP2R GLRX GPC6 GRAMD1B GRIA3 HACD3 HERC2 HES1 HGFAC HID1 HMOX2 HSD17B12 HSPA13 HTATIP2 HYCC2 ICA1 IGF2 IGFBP5 INSIG2 IPCEF1 ITGA3 ITIH5 ITPR2 KIAA1217 KIF1A KIF3C KLHDC10 KLHDC8B LARGE2 LBP LDB3 LIMD1 LPAR2 LRP12 LRRK1 LSM10 LZTS3 MARCHF2 MARCHF6 MATCAP1 MAX MCF2L MDN1 MFAP3 MKNK1 MLLT3 MMP1 MOB2 MPND MST1R MSX1 MTCL1 MUC1 MZT2A MZT2B NAPRT NBAS NDFIP1 NDN NDRG2 NEDD4 NOP58 NPRL3 NRDC NRIP2 NUCB2 NUDCD3 NUDT22 NUMB NUMBL OAZ1 OGFOD1 OPHN1 PAFAH2 PALMD PCYOX1 PDE1C PDE4DIP PGAP6 PHF1 PIH1D1 PIP4P1 PITHD1 PMEPA1 PNKP POLA2 PRDX5 PRKAR2A PRKRA PRODH2 PRXL2A PSMD2 PTCHD4 PTH1R PTK2 PTK6 PUF60 PYROXD1 QPCT RAB3D RAB3GAP2 RARS1 RELN RIC3 RILPL2 RNF181 ROBO1 ROGDI RPAIN RPS2 RRBP1 S100A1 SAMD10 SAMD14 SCARB2 SCN8A SDAD1 SEC24A SENP3 SERINC2 SERPINA12 SFT2D2 SIDT1 SIK3 SIPA1L1 SLC16A7 SLC17A9 SLC24A3 SLC30A9 SLC39A13 SLC45A4 SLC48A1 SLC6A9 SMPDL3A SMUG1 SNTB1 SORT1 SPRN SRXN1 SSTR1 STT3A SYNJ2 SYTL2 TBC1D14 TBC1D2B THSD4 TKFC TMC6 TMEM167A TMEM179B TMEM54 TMEM63A TNFRSF18 TNIK TNNC1 TOR1AIP1 TRIM24 TRMT1 TRMT112 TRPM4 TTC3 TUBG2 TUSC1 TXNDC9 UBR7 UCK2 UGT1A10 UGT1A7 UGT1A8 UGT1A9 USP22 UST VIL1 VPS35L WASHC3 WDR20 WDR45 YAP1 ZFAND2B ZNF579 ZNF791
Column: 41598_2021_93467_MOESM7_ESM.xlsx-TableS3B-Table_S4B_Normalized_mean_log2_ratios_HCC_vs_Normal_of_mR-HCC_genes
Caption: Supplementary Table S4B

Paper: PMC8263559
